Paper: PMC9793126
Gene lists read by software from the paper's tables and supplementary files (Rummagene). Names were converted to human gene symbols, whatever the organism studied; row order is not kept.

Column: main.nxml--Gene_Mutation
Caption: The summary of various genetic syndromes associated with pancreatic cancer can be seen in **Table 1**  Genetic syndromes associated with pancreatic cancer [5,16,23]STK11PRSS1SPINK1CTRCCFTRCDKN2ATP53BRCA1,BRCA2MLH1, MSH2, MSH6, PMS2APC, MUTYHATM
Genes (9): ATM BRCA2 CDKN2A CFTR CTRC PRSS1 SPINK1 STK11 TP53
